Paper: PMC11841234
Source: Rummagene, which extracts columns of genes from supplementary tables. Genes are given as human symbols even where the study used another organism, and not in the table's order.

Column: 12864_2024_11166_MOESM5_ESM.xlsx-Sheet1-Unnamed_1
Genes (320): ABCF2 ACOT7 ACR ACRV1 ACSM1 ACSS3 ACTRT2 ACYP1 ADAD1 ADAM11 AEBP1 AFAP1 AFG2A AHCY AIFM1 AKAP3 AKAP4 ALAD AMH ANLN AP5S1 APOM AQP7 ARL14EPL ARL3 ARL6IP1 ARMC3 ASAH1 ASRGL1 ATP2A2 ATP6V1E2 BAG4 BBS4 BBS7 BCAM BSCL2 C1QBP CABS1 CACHD1 CALM1 CAMKV CAPN11 CARS2 CCDC110 CCDC12 CCDC136 CCDC185 CCDC39 CCDC40 CCDC8 CCDC88A CCT5 CCT6B CDC42 CDHR4 CDKN1B CDYL CEP44 CEP72 CFAP36 CFAP52 CFAP97 CHAF1A CHGA CIAPIN1 CIRBP CKAP2 CLDN11 CNNM3 CNOT12 COL5A2 COL6A3 CPS1 CPT1A CSTB CTSF CYGB CYLC2 CYP17A1 DCN DCPS DDX4 DDX43 DECR1 DEK DENND4C DKKL1 DLGAP5 DNAAF1 DNAH1 DNAH12 DNAH2 DNAH8 DNAJA4 DNAJB1 DNAJB4 DNPEP DPF3 DPY19L2 DYNC2H1 DYNC2LI1 ECD ECH1 EIF3M EMP1 ENTPD4 EPB41L2 EPS8 ERO1B ESD FAM135B FAM221A FANCI FBP1 FHIP1A FHOD1 FKBP4 FNDC8 FOXO1 FSCB FSIP2 FUCA1 FUNDC1 GALNTL5 GARIN3 GCDH GGN GK5 GLIPR1L1 GLRX3 GRHPR GSTA1 GSTO2 GULP1 HAGHL HEATR9 HEMGN HK1 HMGB4 HMGN4 HP1BP3 HPRT1 HSPA1A HSPA1L HSPA4L HYOU1 IFT25 IFT27 IFT81 IL36G INIP INSL6 IREB2 ITPKB JPH4 KCMF1 KCTD19 KIF23 KIF3B KIF4A KLHL10 KNTC1 LDAH LDHAL6B LDHB LHPP LIMS1 LMBR1 LMF2 LPAR1 LRRK2 LTBP3 LUM LUZP2 LXN LYPD4 LYPLA1 LYZL6 MAEL MAP1LC3B MAP3K1 MDC1 MDH1B MECP2 MGAT4D MGP MLF1 MLLT10 MLX MROH2B MSTO1 MTCH2 MTPAP NAE1 NASP NFIB NFIX NGLY1 NIPSNAP1 NOSTRIN NRDC NRK NTRK1 NYNRIN ODF2 PDCL2 PDIA2 PDIA5 PDILT PGD PGK1 PGK2 PGS1 PHYHIPL PIGN PJA1 PKMYT1 PLCL2 PLEKHG1 POLR1G POLR3GL PPIL6 PPIP5K1 PPM1G PPP1R2 PRDX3 PRDX4 PRELP PRKAR2B PROM1 PRSS37 PRSS54 PSAT1 PSIP1 PSMA8 PSME4 PTGS1 PXN QSOX1 RACGAP1 RAD18 RALA RALB RANGRF RASSF2 RBM3 RBM44 RCN3 RFESD RGS22 RNF17 RPGR RPGRIP1 RSPH1 RXRB S1PR2 SAAL1 SAT2 SAYSD1 SCIN SIGMAR1 SLC25A11 SLC25A31 SLC2A3 SLC39A10 SLC7A8 SMAD4 SOD3 SORD SPA17 SPATA20 SPATA6 SPATA7 SPEN SSR4 STAG3 STAT1 STC1 STK31 STK33 SYCP2 SYK TARS2 TBC1D2 TCEA2 TCFL5 TCP11 TCP11L1 TDRD1 TDRD5 TDRD6 TEKT1 TEX101 TIMM8A TKTL1 TMEM190 TMEM26 TMPRSS12 TOM1L1 TOP2A TP53BP2 TPP1 TRIM36 TSPAN8 TSSK6 TSTD1 TTC12 TUBA4A TUBA8 TUBB TXNRD2 TXNRD3 UBE2L6 WDR12 WDR93 WT1 YBX2 ZAN ZMYND15 ZPBP

Column: 12864_2024_11166_MOESM6_ESM.xlsx-CLT_vs_NT-Table_S3_The_DEGs_in_CLT_vs_NT
Genes (85): A2ML1 ADAM23 APBA2 ARID3C CA3 CAND2 CD151 CDCP2 CLEC4G COLEC11 CRABP2 CRYGN CSMD2 CYP2C19 DHX37 DIRAS3 ELSPBP1 ENPP3 EPHA6 F3 FCAR FOXE1 FOXI1 FREM3 GABRG2 GALNT5 GPR33 GRIK5 HOXC10 HPGDS IL5RA ITIH2 KCNA5 KCNQ1 KLHDC7A KLHL1 KRT18 KRT23 KRT8 LAMB3 LAYN LEPR LRP3 LY6G6D LY96 MAP1LC3C MGAM MILR1 MMP20 MMRN1 MYO1F NMB NMU NMUR2 NRG3 NTN3 NXPH1 OIT3 OLR1 OTOS PAPPA2 PIGR PLB1 PLPP4 PRAM1 RASGRF2 SCGN SFTA2 SHISAL1 SIGLEC1 SLC24A3 SLC39A4 SLC7A10 SPNS3 SST SYNDIG1 SYT12 TFF2 TMEM161A TOGARAM2 TPBG TRIM50 UCN WDR72 XDH
